Gene lists read by software from the paper's tables and supplementary files (Rummagene). Names were converted to human gene symbols, whatever the organism studied; row order is not kept.

Genes (31): ADGRV1 ADORA3 CCR1 CCR2 CCR5 CCR7 CELSR1 CELSR2 CELSR3 CXCR3 CXCR4 F2RL1 F2RL2 FPR3 GPR171 GPR18 GPR19 GPR37 GPR39 GPR65 GPR68 GPR84 GPRC5A GRPR KISS1R LPAR2 LPAR5 OPN3 P2RY10 P2RY2 S1PR3
Column: oncotarget-09-24882.nxml--Gene
Caption: Peptide receptors dominated the selected gene set (19 out of **4**)  Final selection of receptors for future targeting of cancer cellsProstate cancerAGTR1F2RFPR1Breast cancerCCR7CXCR3GPR18GPR19GPR37GPR171KISS1RProstate and breast cancerF2RL2GRPR

Genes (12): AGTR1 CCR7 CXCR3 F2R F2RL2 FPR1 GPR171 GPR18 GPR19 GPR37 GRPR KISS1R
Column: oncotarget-09-24882.nxml--Receptor

Paper: PMC5982759
